Paper: PMC10510243
Gene lists read by software from the paper's tables and supplementary files (Rummagene). Names were converted to human gene symbols, whatever the organism studied; row order is not kept.

Column: 13023_2023_2906_MOESM2_ESM.xlsx-Sheet1-Affected_genes
Caption: Targeted amplicon sequencing was performed on **2**  Additional file 2. Anonymized genetic testing results of the 54 patients newly reported in the current study
Genes (7): P3H1 COL1A1 FKBP10 IFITM5 WNT1 SERPINF1 COL1A2
